Paper: PMC3462779
Source: Rummagene, which extracts columns of genes from supplementary tables. Genes are given as human symbols even where the study used another organism, and not in the table's order.

Column: pone.0044294.pdf-0-Gene
Genes (42): UTP25, DLGAP5, ATP6AP2, EIF2S1, ATF1, YIPF5, YES1, ATP6V1C1, MPZL1, SERF1A, PCDH17, NRAS, TMED2, MRPL15, CENPF, PRELID3B, TMTC3, UBE2J1, OR51E1, DCAF17, ABCD3, EIF3J, SLC1A4, S1PR3, CENPU, PCNA, ATP5PO, XIAP, FN1, CETN2, SMARCA2, H2AZ1, KLHL12, MEAF6, TUBB, GPR137B, COL4A2, CCDC117, RRM2, TOP2A, SH3BGRL2, EXOC8
